Paper: PMC3039034
Source: Rummagene, which extracts columns of genes from supplementary tables. Genes are given as human symbols even where the study used another organism, and not in the table's order.

Column: v1.xml-Table_1-Assay
Genes (10): IL18 MMP1 HGF CCL5 MMP9 HBEGF CD14 IGF1 EGFR ERBB2
